Paper: PMC6341066
Source: Rummagene, which extracts columns of genes from supplementary tables. Genes are given as human symbols even where the study used another organism, and not in the table's order.

Column: Table_1.DOCX-0-Gen
Caption: mating conditions were included. cDNA was synthesized using ImProm-IITM Reverse Transcription System (PROMEGA) with **1**  Click here for additional data file
Genes (15): CASP7, CHD5, DNAJB13, GPX4, HSPA9, HTT, KLHL10, MIF, NFKB2, RABL2A, TDRD1, TSSK2, TUBGCP3, TUFM, ZMYND15

Column: fphys-09-01920.nxml--Transcript_encoding
Caption: Supplementary Table 4 were significantly more abundant (29 transcripts in 24POST, 167 transcripts in **3**)  Longest ORF regions of the differential expressed transcripts used in qPCRCASP7CHD5DNAJB13GPX4HSPA9HTTKLHL10MIFNFKB2RABL2ATDRD1TSSK2ZMYND15TUFMTUBGCP
Genes (14): CASP7, CHD5, DNAJB13, GPX4, HSPA9, HTT, KLHL10, MIF, NFKB2, RABL2A, TDRD1, TSSK2, TUFM, ZMYND15
